Paper: PMC9068698
Source: Rummagene, which extracts columns of genes from supplementary tables. Genes are given as human symbols even where the study used another organism, and not in the table's order.

Column: 41598_2022_11117_MOESM2_ESM.xlsx-Table_S10-Table_S10_Genotyped_SNPs_with_relevant_phenotypic_characteristics
Caption: three separate chambers (Site 7, Site 17, and Site 20) of the cave (Table **S2**)  Supplementary Information 2
Genes (44): TAS2R38, TCHH, ASIP, HLA-C, IL10, TYR, ANKRD11, ABO, IRF4, HBB, KITLG, TYRP1, EDAR, APOL1, ATP2B4, FCGR2B, TIRAP, TYK2, PIGU, CD40LG, TUBB3, BNC2, GRID1, PREP, NADSYN1, GRK5, PAX3, FOXL2, SLC45A2, LNX1, CD36, PARD3B, G6PD, ACKR1, SLC24A4, HERC2, MC1R, FADS2, DEF8, SLC24A5, ABCC11, RALY, MARVELD3, OCA2
